Gene lists read by software from the paper's tables and supplementary files (Rummagene). Names were converted to human gene symbols, whatever the organism studied; row order is not kept.

Genes (693): ABCA1, ABHD11, ABHD17C, ACKR4, ACOT11, ACSS1, ADAMTS1, ADAT2, ADRA2A, AMACR, AMDHD2, AMIGO3, AMOTL2, ANGPTL4, ANKRD1, ANKRD10, ANKRD12, ANKRD33B, ANKRD34A, ANKRD37, ANKRD39, APOL3, ARHGAP20, ARHGAP24, ARID3B, ARID5A, ARL4C, ARL4D, ARL5B, ARMC7, ARMCX1, ARRDC3, ARRDC4, ARSI, ASB5, ASF1A, ASTE1, ATF3, ATF4, ATOSA, ATP6V1B2, ATP6V1C1, AUNIP, AVPI1, BAMBI, BBC3, BCAR1, BCL9, BEND7, BLM, BLOC1S3, BMF, BRSK1, BTBD8, C11orf96, C2CD2L, C8orf44-SGK3, C8orf48, C8orf58, CALHM5, CARD10, CASP8, CASS4, CAVIN4, CCDC51, CCDC68, CCDC89, CCL2, CCN2, CCNA2, CCNE2, CCNG2, CD274, CD55, CDC42EP3, CDCA7, CDKN1A, CDON, CDR2, CEBPB, CEBPD, CEMIP, CEP126, CEP68, CERT1, CH25H, CHAC1, CHKA, CIART, CKS2, CLCN5, CLDN1, CNIH3, CNNM2, CNST, CNTRL, COQ10B, COQ3, CPEB4, CPT2, CREBRF, CRY1, CRYAB, CSTF1, CTH, CTNS, CXCL8, CYB561D1, DACT1, DBR1, DCLRE1A, DDIAS, DDIT3, DDIT4, DEDD2, DENND11, DEPDC7, DGKE, DHODH, DLL4, DLX1, DLX2, DNAH12, DNAJB9, DNAJC6, DPF3, DUSP1, DUSP18, DUSP3, DUSP6, DYRK1B, DYRK3, E2F8, ECHDC3, EDN1, EEIG1, EFCAB7, EGFLAM, EGR1, EGR2, EHHADH, EIF2AK3, ELAC1, EME1, ENC1, ENO2, ENTPD7, EPOP, ERI2, ERRFI1, ETAA1, EVI2A, F3, FAAP24, FAM111B, FAM131B, FAM156B, FAM180A, FAM217B, FAM234B, FAM50B, FAN1, FANCF, FBXO32, FBXO33, FBXO34, FDXACB1, FGF18, FGFR3, FLCN, FNBP4, FNIP1, FNIP2, FOS, FOSB, FOXQ1, FPGT, FRAT2, FRMD5, FRS3, FSAF1, FSBP, FST, FYB1, FZD5, FZD7, GAB2, GADD45B, GATA6, GCNT1, GEM, GEMIN6, GID4, GINS3, GJA1, GLCCI1, GNA13, GNG2, GNPDA1, GOLGA4, GPAM, GPATCH1, GPCPD1, GPR161, GPR180, GPR68, GTF2E1, GTF2H2C_2, GTPBP10, H1-1, H1-3, H3C6, H4C6, H4C9, HAS2, HBP1, HDAC9, HECA, HELB, HEMK2, HERPUD1, HES1, HEY1, HINFP, HK2, HMOX1, HOXA10, HOXA11, HOXA13, HOXC11, HSPA1L, HSPA5, HSPB8, HSPBAP1, ID1, ID2, ID3, ID4, IER3, IER5L, IFT70A, IL11, IL21R, IL6, IL7R, ING1, INHBA, INSIG1, INSYN2B, INTU, IQCC, IRAK1BP1, IRAK2, IRF2BPL, IRS2, ITPRIP, JADE1, JAG1, JMJD7-PLA2G4B, JMY, JRK, JUN, JUND, KBTBD6, KBTBD7, KBTBD8, KCNJ15, KCNJ2, KCNK1, KHDC4, KIAA1755, KIF13A, KIF18B, KITLG, KLF10, KLF15, KLF16, KLF2, KLF5, KLF7, KLHL15, KLHL21, KLHL24, KNOP1, KRABD2, KRT34, KRTAP1-5, KRTAP2-3, KRTAP4-12, L1TD1, LAMC2, LEF1, LETM2, LFNG, LHX9, LIAS, LIF, LIMD2, LIPT1, LMNB1, LPIN2, LURAP1L, LYSMD3, LZTS1, MAB21L1, MACIR, MAFG, MALL, MAP3K1, MAP3K14, MAP3K8, MARCHF9, MAX, MB21D2, MBP, MEDAG, MEIS2, MEX3B, MFSD2A, MIDN, MINAR1, MINDY4, MIS12, MLYCD, MMAA, MMACHC, MMP1, MMP3, MN1, MNT, MOSPD1, MRNIP, MTERF1, MTERF2, MTSS2, MVK, MXD1, MYLIP, NANP, NAP1L3, NAPEPLD, NCOA7, NCR3LG1, NDEL1, NEK10, NEU1, NFIL3, NFKBIZ, NGF, NOCT, NOD1, NOG, NOX4, NPC1, NPIPB15, NPR3, NR2F1, NR2F2, NR4A1, NR4A2, NR4A3, NUAK2, NUDT12, OIP5, OSBPL7, OSGEPL1, OSGIN1, PAFAH2, PAQR4, PATZ1, PCTP, PDCD2L, PDE4B, PDE7B, PDGFA, PELI1, PER1, PEX12, PGBD4, PGF, PGM2L1, PHLDA1, PI16, PI4K2A, PIGM, PIK3R3, PIM2, PIM3, PIP4P1, PITX2, PLEKHF1, PLEKHG3, PLEKHM1, PLIN2, PLPP1, PLPP6, PMAIP1, PMP22, PNPLA8, PNRC1, POC5, POLR1G, PPAN-P2RY11, PPIF, PPM1K, PPP1R10, PPP1R15A, PPP1R3C, PPP1R3D, PPTC7, PRAG1, PRICKLE2, PRKAB2, PSRC1, PTCD2, PTGR3, PTGS2, QNG1, RAB27B, RAB30, RAB3IL1, RAB43, RAB7B, RAB9A, RANBP6, RASD1, RASSF8, RBM12B, RCAN1, RGS2, RGS3, RGS4, RHOB, RHPN2, RICTOR, RIGI, RIN1, RIPOR2, RNASEL, RND3, RNF146, RNMT, RORA, RRAGC, RTKN2, RTL10, RTN4IP1, RUNX1T1, RUNX2, RYBP, S1PR5, SAMD15, SAMD9, SAT1, SCHIP1, SCML1, SCUBE3, SDF2L1, SELPLG, SEMA6D, SEMA7A, SENP8, SEPSECS, SERPINB2, SESN2, SETMAR, SFR1, SGIP1, SGK1, SH2D4A, SH2D5, SHC3, SHC4, SHISAL1, SIAH2, SIK1, SIX2, SKP2, SLC17A5, SLC19A2, SLC25A15, SLC25A25, SLC25A29, SLC2A3, SLC31A2, SLC35G1, SLC39A14, SLC5A3, SLC60A2, SLITRK6, SMAD7, SMCR8, SMIM11, SNAI1, SNAI2, SNCAIP, SNN, SNX16, SNX8, SOCS3, SOD2, SOWAHC, SOX9, SP110, SPATA13, SPDL1, SPIN4, SQSTM1, SRRM3, SRSF7, ST3GAL6, STC1, STRA6, STX3, SUOX, SWT1, SYNPO, SYT14, TACR1, TBC1D15, TCEANC, TCEANC2, TCF21, TCIM, TESK2, TFAP2A, TFPI2, TGIF1, TGIF2-RAB5IF, TGM2, THAP6, TIPIN, TLR4, TM4SF1, TMED7-TICAM2, TMEM170A, TMEM177, TMEM217, TMEM39A, TMEM51, TMEM70, TNFAIP6, TNFSF9, TOR3A, TP53INP1, TRAF1, TRAF4, TRIB2, TRIB3, TRIM55, TRIM66, TRIM68, TRMT1L, TSC22D1, TSC22D3, TSPAN2, TUFT1, TWIST1, TXNIP, UAP1L1, UBALD2, USP12, USP31, USP53, UTP25, VGLL4, WDCP, WDR91, WHRN, WIPI1, WNK4, XAF1, YPEL2, ZBED8L, ZBTB26, ZBTB37, ZBTB43, ZC3H4, ZCCHC14, ZFP14, ZFP30, ZFP37, ZFP62, ZFP69, ZHX2, ZIK1, ZKSCAN3, ZKSCAN4, ZKSCAN7, ZMYND8, ZNF10, ZNF100, ZNF101, ZNF112, ZNF132, ZNF14, ZNF18, ZNF20, ZNF213, ZNF214, ZNF215, ZNF221, ZNF235, ZNF239, ZNF253, ZNF256, ZNF260, ZNF268, ZNF274, ZNF275, ZNF28, ZNF280C, ZNF285, ZNF287, ZNF302, ZNF331, ZNF347, ZNF354C, ZNF365, ZNF397, ZNF416, ZNF429, ZNF43, ZNF433, ZNF439, ZNF44, ZNF441, ZNF443, ZNF462, ZNF470, ZNF486, ZNF501, ZNF502, ZNF503, ZNF506, ZNF518A, ZNF525, ZNF527, ZNF546, ZNF549, ZNF551, ZNF552, ZNF569, ZNF57, ZNF570, ZNF573, ZNF578, ZNF585A, ZNF589, ZNF594, ZNF595, ZNF600, ZNF606, ZNF607, ZNF608, ZNF613, ZNF615, ZNF619, ZNF624, ZNF625, ZNF649, ZNF658, ZNF667, ZNF671, ZNF675, ZNF697, ZNF699, ZNF701, ZNF710, ZNF714, ZNF717, ZNF737, ZNF738, ZNF766, ZNF772, ZNF775, ZNF780A, ZNF780B, ZNF792, ZNF793, ZNF799, ZNF808, ZNF813, ZNF816, ZNF829, ZNF844, ZNF845, ZNF85, ZNF879, ZNF888, ZNF93, ZSCAN26, ZSWIM3
Column: mbo004173422st1.xlsx-S1D-HFF_GSK126_RNAseq-Table_S1D_Differential_expression_of_genes_in_HFF_cells_treated_with_GSK126_for_1_2_and_5_h

Genes (294): ABCA1, ABHD17C, ACKR4, ADAMTS1, ADRA2A, AMACR, AMOTL2, ANGPTL4, ANKRD1, ANKRD12, APOL3, ARID5A, ARL4C, ARL4D, ARL5B, ARMC7, ARMCX1, ARRDC4, ATF3, ATF4, AVPI1, C1QTNF3, C8orf44-SGK3, CARD10, CASP8, CASS4, CCDC68, CCL2, CCN2, CCNA2, CCNE2, CCNG2, CCPG1, CD274, CDC42EP3, CDKN1A, CDON, CEBPB, CEBPD, CEP68, CH25H, CHAC1, CHKA, CLDN1, CPEB4, CREBRF, CRY1, CRYAB, CSTF1, CTH, DACT1, DDIT3, DDIT4, DENND11, DEPDC7, DGKE, DNAJB9, DNAJC6, DUSP1, DUSP3, DUSP6, DYRK3, EDN1, EGR1, EGR2, EHHADH, ENC1, EPOP, ERRFI1, EVI2A, F3, FAM111B, FAM217B, FAM50B, FGFR3, FNIP2, FOS, FOSB, FRAT2, FST, FYB1, FZD5, GADD45B, GCNT1, GEM, GLCCI1, GNA13, GNG2, GNPDA1, GOLGA4, GPR161, GPR180, GPR68, H1-1, H1-3, HAS2, HDAC9, HELB, HERPUD1, HEY1, HK2, HMOX1, HSPA5, HSPB8, ID1, ID2, ID3, ID4, IER3, IL11, IL6, IL7R, INHBA, INSIG1, IQCC, IRAK1BP1, IRS2, ISY1-RAB43, ITPRIP, JADE1, JAG1, JMJD7-PLA2G4B, JUN, JUND, KBTBD7, KCNJ15, KCNJ2, KIF18B, KITLG, KLF15, KLF16, KLF2, KLF5, KLF7, KLHL21, KLHL24, KRT34, LFNG, LIF, LMNB1, LPIN2, LURAP1L, MACIR, MAP3K1, MAX, MBP, MEIS2, MFSD2A, MINAR1, MMACHC, MMP1, MMP3, MN1, MNT, MRNIP, MVK, MXD1, MYLIP, NAP1L1, NAP1L3, NAPEPLD, NCOA7, NEU1, NFIL3, NOD1, NOX4, NPC1, NPIPA5, NPIPA7, NPIPB3, NPIPB5, NPR3, NR2F2, NR4A1, NR4A2, NR4A3, NUAK2, OIP5, OSBPL7, PDCD2L, PDE4B, PDE7B, PDGFA, PELI1, PHLDA1, PI4K2A, PIK3R3, PIM2, PLA2G4B, PLEKHF1, PLEKHG3, PLEKHM1, PLIN2, PMAIP1, PMP22, PNRC1, PPIF, PPM1K, PPP1R10, PPP1R15A, PPP1R3C, PRAG1, PRKAB2, RAB27B, RAB30, RAB43, RGS2, RGS3, RGS4, RHOB, RHPN2, RICTOR, RIGI, RIPOR2, RND3, RNMT, RORA, RRAGC, RTKN2, RUNX1T1, RUNX2, RYBP, SAMD15, SAMD9, SAT1, SELPLG, SEMA7A, SESN2, SGK1, SGK3, SIK1, SKP2, SLC25A25, SLC25A29, SLC2A14, SLC2A3, SLC31A2, SLC35G1, SLC5A3, SNAI1, SNAI2, SNN, SNX16, SOCS3, SOD2, SOWAHC, SOX9, SP110, ST3GAL6, STC1, STRA6, SUOX, SYNPO, TCF21, TCIM, TESK2, TGIF1, TGM2, TLR4, TM4SF1, TMEM170A, TMEM51, TNFAIP6, TNFSF9, TP53INP1, TRAF1, TRAF4, TRIB2, TRIB3, TSC22D3, TUFT1, TWIST1, TXNIP, VGLL4, WDR91, WIPI1, XAF1, YPEL2, ZBTB43, ZCCHC14, ZHX2, ZNF20, ZNF239, ZNF287, ZNF331, ZNF365, ZNF44, ZNF589, ZNF608, ZNF701, ZNF710, ZNF780A, ZNF85, ZNF93
Column: mbo004173422st1.xlsx-S1D-HFF_interferome_RNAseq-Unnamed_1

Genes (317): ABHD1, ADAMTS12, ADGRA1, ADORA2B, ADRA2A, ALDH1A2, ALPK2, ANGPT1, ANKMY1, ANKRD34B, ANO1, ANXA1, APOBEC1, AQP4, AREG, ARL11, ATP7B, AVPR1B, B3GALT1, BATF2, BCL2L15, BRCA1, BTBD16, CABP7, CASP7, CATSPER2, CATSPERZ, CCDC102A, CCDC125, CCDC172, CCDC62, CCKAR, CCL2, CCN2, CCN4, CD274, CD72, CDCA7L, CELSR1, CENPE, CGREF1, CHST10, CHST5, CHSY3, CLCF1, CLHC1, CMPK2, COA6, COL11A1, COL8A2, CPLX3, CRB1, CRISPLD1, CRLF2, CSF2, CSF3, CXCL1, CXCL10, CXCL2, CXCL3, CXCL5, CXCL9, CYP27A1, DCC, DDX60, DGKB, DHX58, DIPK1A, DNAAF3, DND1, DOCK8, DRC3, DTWD2, DUSP10, ECEL1, EEIG1, ELOVL3, EMILIN1, ENKUR, EPOR, EPS8, ESRRB, FAM163A, FAM180A, FAM228B, FANCA, FANK1, FBLN2, FBXO5, FBXW10, FGF5, FHDC1, FMOD, FOXF1, FOXQ1, FRMPD3, FXYD3, GADD45B, GALR2, GBP2, GBP3, GBP6, GBP7, GDF15, GDNF, GEM, GFPT2, GGT1, GJB1, GJB2, GJB3, GJB6, GPNMB, GPR119, GPR151, GPR85, GRID2IP, GRIN2B, GRIN2C, GRM3, GTSE1, GZMM, H2BC13, H3C1, HACD4, HAPLN1, HAS1, HAS2, HERC6, HGH1, HIPK4, HMMR, HNMT, HS3ST1, HSPA1L, HYAL3, ICAM1, IFI44, IFIH1, IFIT1, IFIT2, IFIT3, IGFBPL1, IL11, IL1RN, IL20RB, IL33, IL6, IMPG2, INA, INHBA, INMT, IRAK3, ISG20, ITGA2B, ITGBL1, JCHAIN, KCND2, KCNE3, KCNH5, KCNJ16, KCNJ8, KCNN4, KIF4A, LCN2, LCP2, LGR5, LHFPL1, LIF, LIMS2, LIPG, LIPH, LMAN1L, LMCD1, LMO7, LOXL4, LRAT, LRFN3, LSMEM1, MAP6D1, MAPK13, MARCKSL1, MARVELD3, MCM6, MCOLN2, MGAT5B, MIS18A, MMP3, MMS22L, MPPE1, MSR1, MUSTN1, MX2, MYLK3, MYRIP, NFKBIA, NGF, NLRP6, NMI, NMRAL1, NMRK1, NNAT, NOL4, NPPB, NPPC, NR5A1, NRAP, NRG4, NSG1, OAS2, OASL, OLFM2, OOEP, PALLD, PAMR1, PARP12, PARP14, PDGFC, PDGFD, PDPN, PHLDB3, PITPNM3, PIWIL4, PKDCC, PLA2G4B, PLAC8, PLAU, PLS1, PLSCR1, POLE2, PRC1, PRSS35, PSTPIP1, PTCHD4, PTGDS, PTGES, PTGS2, RAB32, RASGRP4, RASL11A, REEP4, REG3G, RELB, REM1, RENBP, RGS20, RIPOR2, RND1, RNF32, RSAD2, RSPH10B, S100A9, SACK1E, SACK1F, SACK1G, SAMD12, SAMD9L, SAXO4, SELE, SELP, SERINC4, SERPINB2, SERPINB5, SFMBT2, SGCZ, SHH, SHISA6, SIX2, SLC22A8, SLC38A11, SLC6A2, SLC6A5, SLC7A2, SLC9A2, SMOC2, SOD3, SPATA24, SPC24, SPRR1A, SRL, ST8SIA5, STAMBP, STEAP4, TAP1, TC2N, TGM4, TLE6, TLL1, TLR5, TLR6, TMC3, TMC5, TMEM121, TMEM132B, TMEM53, TNFRSF8, TNFSF9, TNNI3, TREX1, TRIM21, TRIM72, TSPO, TUBA8, TXK, UBA7, UBE3D, UGT2A1, USP18, USP43, VEGFC, WDHD1, WFDC3, WNT5B, WNT7A, XIRP2, ZNF250, ZNF296
Column: mbo004173422st1.xlsx-S1E-Ganglia_GSK126_RNAseq-Table_S1E_Differential_expression_of_genes_in_Mock_or_HSV-1_infected_ganglia_explanted_with_GSK126

Paper: PMC5559635 (part 2 of 2)
